Paper: PMC11975938
Gene lists read by software from the paper's tables and supplementary files (Rummagene). Names were converted to human gene symbols, whatever the organism studied; row order is not kept.

Column: fgene-16-1450259.nxml-TABLE_2-Symbol
Genes (13): CDK6, CPEB4, FGFR2, FTO, GTF2I, IGF1R, KANSL1, KIF3C, LSP1, MTMR11, REEP3, TBX3, ZBTB38

Column: Table2.XLSX-Supplementary_Table_12-Supplementary_Table_12_Genes_significant_in_both_AF_and_BC_in_tissue-specific_TWAS_analysis_of_GTExv8_s_49_tissues_using_the_JTI_model
Genes (164): AAGAB, ABO, ADAM15, ADH5, ADRB1, AGAP5, ANKRD16, ANXA4, AOC1, ARHGAP27, ARL17A, ASAH1, ASH1L, ATP1B1, ATP8B2, BARX2, BBS7, BCAP29, BCL11A, BEST3, BOLA1, BRWD1, BTF3L4, C5orf47, C9orf43, CBX6, CCDC170, CCDC7, CDK6, CDKN1A, CDKN2C, CELA3B, CFAP70, CHRNB1, COG5, CPEB4, CPNE1, CRHR1, CTNNAL1, CYP51A1, DAP3, DCBLD1, DNAJC27, DNAJC9, DNMT3A, ECD, EEF1AKMT2, EFR3B, ENTREP3, ERGIC3, FAM13B, FAM149B1, FAM227B, FAM53B, FBXL22, FBXO32, FBXW4, FDPS, FGL1, FMNL1, FRS2, FTO, GBA1, GFPT1, GMCL1, GON4L, GOPC, GPR22, GPS2, GTF2I, GTF2IRD2, GTF2IRD2B, H2AC20, HCN3, HERC6, HPS6, HSF2, IGF2, ISOC1, ITGB1, ITPK1, JMJD1C, KANK2, KCNIP2, KDM4B, KIF3C, LDB1, LIN54, LRRC37A, LRRC37A2, LSP1, MAPT, MARS1, MRPS16, MSL2, MSTO1, MTMR11, MYO1C, MYOZ1, NBPF10, NCF1, NEK10, NEK6, NIPAL1, NRBF2, NSF, NSG2, NTN4, OTUD7B, PCM1, PDE4DIP, PFKL, PHF20, PKLR, PLEKHM1, POFUT4, POLL, POLR2B, POMC, PPP3CB, PPP6R2, PRR33, PSD, PSMD3, PTRH2, RAB25, RBM8A, RCC1L, RIT1, RNF135, RUSC1, SCAMP3, SEC31A, SEMA4A, SERINC1, SIDT2, SLC26A4, SNRNP27, SNRPG, SNU13, SNX22, SPPL2C, SYNPO2L, SYT11, TAGLN, TEF, TEFM, THAP9, TNK1, TNNI2, TNNT3, TPCN2, TRPS1, UBQLN4, USP54, WNT3, YJEFN3, YY1AP1, ZBTB38, ZBTB4, ZBTB7B, ZDHHC11, ZNF366, ZNF639

Column: Table2.XLSX-Supplementary_Table_12-Unnamed_1
Genes (163): AAGAB, ABO, ADAM15, ADH5, ADRB1, AGAP5, ANKRD16, ANXA4, AOC1, ARHGAP27, ARL17A, ASAH1, ASH1L, ATP1B1, ATP8B2, BARX2, BBS7, BCAP29, BCL11A, BEST3, BOLA1, BRWD1, BTF3L4, C5orf47, C9orf43, CBX6, CCDC170, CCDC7, CDK6, CDKN1A, CDKN2C, CELA3B, CFAP70, CHRNB1, COG5, CPEB4, CPNE1, CRHR1, CTNNAL1, CYP51A1, DAP3, DCBLD1, DNAJC27, DNAJC9, DNMT3A, ECD, EEF1AKMT2, EFR3B, ENTREP3, ERGIC3, FAM13B, FAM149B1, FAM227B, FAM53B, FBXL22, FBXO32, FBXW4, FDPS, FGL1, FMNL1, FRS2, FTO, GBA1, GFPT1, GMCL1, GON4L, GOPC, GPR22, GPS2, GTF2I, GTF2IRD2, GTF2IRD2B, H2AC20, HCN3, HERC6, HPS6, HSF2, IGF2, ISOC1, ITGB1, ITPK1, JMJD1C, KANK2, KCNIP2, KDM4B, KIF3C, LDB1, LIN54, LRRC37A, LRRC37A2, LSP1, MAPT, MRPS16, MSL2, MSTO1, MTMR11, MYO1C, MYOZ1, NBPF10, NCF1, NEK10, NEK6, NIPAL1, NRBF2, NSF, NSG2, NTN4, OTUD7B, PCM1, PDE4DIP, PFKL, PHF20, PKLR, PLEKHM1, POFUT4, POLL, POLR2B, POMC, PPP3CB, PPP6R2, PRR33, PSD, PSMD3, PTRH2, RAB25, RBM8A, RCC1L, RIT1, RNF135, RUSC1, SCAMP3, SEC31A, SEMA4A, SERINC1, SIDT2, SLC26A4, SNRNP27, SNRPG, SNU13, SNX22, SPPL2C, SYNPO2L, SYT11, TAGLN, TEF, TEFM, THAP9, TNK1, TNNI2, TNNT3, TPCN2, TRPS1, UBQLN4, USP54, WNT3, YJEFN3, YY1AP1, ZBTB38, ZBTB4, ZBTB7B, ZDHHC11, ZNF366, ZNF639

Column: Table2.XLSX-Supplementary_Table_13-Supplementary_Table_13_Genes_significant_in_both_AF_and_BC_in_tissue-specific_TWAS_analysis_of_GTExv8_s_49_tissues_using_the_FOCUS_model; Table2.XLSX-Supplementary_Table_13-Unnamed_1
Genes (19): AKAP9, ANXA4, DNMT3A, EFNA3, EXOSC10, FBXO32, GBA1, GMCL1, GTF2I, GTF2IRD2, JMJD1C, KCNN3, NRBF2, PEX14, SCMH1, SNRNP27, SPATS2L, THBS3, TRIM46

Column: Table2.XLSX-Supplementary_Table_14-Supplementary_Table_14_Cross-significant_genes_in_both_the_JTI_and_FOCUS_methods; Table2.XLSX-Supplementary_Table_14-Unnamed_1; Table2.XLSX-Supplementary_Table_15-Supplementary_Table_15_Phewas_of_pleiotropic_genes_identified_by_TWAS
Genes (9): ANXA4, DNMT3A, FBXO32, GMCL1, GTF2I, GTF2IRD2, JMJD1C, NRBF2, SNRNP27
